Paper: PMC1764479
Source: Rummagene, which extracts columns of genes from supplementary tables. Genes are given as human symbols even where the study used another organism, and not in the table's order.

Column: 1471-2105-7-S5-S22.nxml--Cluster_ID
Caption: and decision tree using 860 effective and 860 ineffective sequences, we obtained eight clustered (C**1**)  Clusters generated by the RBF networkC1C2C3C4C5C6C7C8
Genes (6): C4A, C3, C5, C2, C7, C6
